Paper: PMC13796759
Gene lists read by software from the paper's tables and supplementary files (Rummagene). Names were converted to human gene symbols, whatever the organism studied; row order is not kept.

Column: 12195_2026_923_MOESM1_ESM.pdf-5-IL-3
Genes (10): IL10, IL11, IL13, IL15, IL17A, IL22, IL4, IL5, IL6, IL7
